Paper: PMC12443594
Gene lists read by software from the paper's tables and supplementary files (Rummagene). Names were converted to human gene symbols, whatever the organism studied; row order is not kept.

Column: 41586_2025_9372_MOESM11_ESM.xlsx-Figure_5-Unnamed_8; 41586_2025_9372_MOESM11_ESM.xlsx-Figure_5-Unnamed_14
Genes (16): ATF7IP BTG1 CDKN2B CREBBP CTCF IKZF1 KDM6A KDM6B KMT2D KRAS NCOR1 NR3C1 NT5C2 PTPN11 PTPN21 SETD2
